Source: Rummagene, which extracts columns of genes from supplementary tables. Genes are given as human symbols even where the study used another organism, and not in the table's order.

Genes (39): C2CD5 AXIN2 CLRN3 OR8H3 BKGD ZNRF3 KCNE3 KLRC2 FGF19 DIO3 S100P NEU4 TMPRSS2 MUC13 CHGB PCK1 VIL1 GABRR1 FAM3B WWOX ADAMTS18 FZD10 F10 SPINK14 CRIPTO EPS8L3 DEFB114 APCDD1 IGFL4 PIK3C2B TESC SFRP5 LRP6 LAT2 NKD1 GLB1L2 CCL20 RNF43 SLC27A2
Column: 41564_2025_2111_MOESM9_ESM.xlsx-C-DPEP1

Paper: PMC12578638
